Paper: PMC4690947
Source: Rummagene, which extracts columns of genes from supplementary tables. Genes are given as human symbols even where the study used another organism, and not in the table's order.

Column: ijerph-12-15011.nxml--Unnamed_0
Caption: The expression levels of 16 genes in mice cerebral cortex were validated by qRT-PCR (**Table 2**)  Fold induction of modulated genes in mice cortexSNAP29UFD1LZDHHC8PDLIM5HSPA1APTENGDNFSOD2GNASNOS3DLSTGRIN2ADGKHMT2ACACNA1GKCNQ
Genes (15): CACNA1G DGKH DLST GDNF GNAS GRIN2A HSPA1A MT2A NOS3 PDLIM5 PTEN SNAP29 SOD2 UFD1 ZDHHC8
